Gene lists read by software from the paper's tables and supplementary files (Rummagene). Names were converted to human gene symbols, whatever the organism studied; row order is not kept.

Genes (7): SERGEF ASGR1 AK1 PELI2 AKAP12 SGPP2 TSHZ3
Column: 12672_2025_Article_4202.nxml-Table_2-Gene

Paper: PMC12775238
